Paper: PMC7951059 (part 2 of 2)
Gene lists read by software from the paper's tables and supplementary files (Rummagene). Names were converted to human gene symbols, whatever the organism studied; row order is not kept.

Column: DataSheet_1.xlsx-tab10-List_of_significant_genes_univariate_Cox_regression
Caption: above. Graphic representation was performed with R software. Additional data can be found in **Supplementary Tables 1–3**  Click here for additional data file
Genes (1386): GPR183, IFRD2, RFWD3, MATN4, SSR4, DDX55, TWNK, GGCT, SAMD1, MRPS2, NCBP1, MRPS7, WWOX, TIMELESS, ANP32B, PHC2, PREPL, MAN1A2, RPE, NUDT15, CSTF1, PGK1, PDSS1, SRP14, STIP1, EIF2S1, TRIP13, ALG1, PSAP, STRBP, WDR12, MAP3K6, HSPD1, NDUFAF2, NTHL1, ZCCHC7, APOM, KIF14, NIF3L1, KIAA1143, TRAPPC5, ITPRID2, ELL2, DNAJB11, SRC, DDB2, NUDT5, FLAD1, SLC16A1, ATAD2, CBR1, SPTBN1, GCDH, MNAT1, PIP4P2, CPAP, CERT1, EXOSC2, STX18, GNPDA2, BAG5, SKP1, HYCC2, GPATCH4, MRPS25, B2M, MARS2, IPO5, ITM2B, TUBGCP4, CC2D1B, UCHL3, PRMT2, ALG8, GON7, POLR1A, ING2, SACK1D, EEF1B2, TBC1D10C, CDC25C, IPO4, TLN2, OGFOD1, KATNB1, GRPEL1, SLC44A2, LSM3, MED25, WDHD1, FANCD2, POLA2, MRPS14, CENPL, COQ3, RPS19, ACADM, ANP32E, HOMER2, CENPM, AHR, TOMM22, WDR89, EIF2S2, GPT2, NUP93, RPLP2, MACROH2A2, RPS3A, HSPA14, SELENOP, COX18, RORA, PMM2, SNRPF, NCBP2, CD320, CLN6, C2CD2L, CFLAR, SERBP1, CSNK2A2, ZC3H8, SIN3B, DUSP4, TCF3, CDC42EP3, RTRAF, POLR1G, METTL1, GOLGA2, SLC15A3, TMEM59, JAZF1, RPS21, NCKAP1L, HDDC3, SLC39A11, CHCHD3, MRPS30, FEN1, TBL1X, LSM2, PLXNC1, SIDT2, DCXR, CDCA2, RPS13, NDUFS8, ACBD6, WDR43, GMPR2, PGM2L1, PQBP1, RB1CC1, PSMA5, MADD, RFC3, PUM1, MRPL33, VPS13D, SQSTM1, ZNF800, MAP1LC3A, QTRT2, NUP107, FKBP3, VPS36, FAM111B, PLA2G7, RNASEH2A, APEX1, PRDX2, NUDT1, TBC1D9B, TRIM28, FADS1, RIN2, RPL28, HACE1, EAF1, PRKAG2, TMEM97, PDZD11, ZNF639, HMGB3, HMGCL, DHX34, NCALD, COX5A, NLRC5, L2HGDH, RFXANK, RPL7A, CHCHD6, LYRM4, BZW2, CARHSP1, PHF6, BANF1, ESPL1, IGBP1, MRPS24, MCCC2, GEMIN6, CCDC86, KARS1, VPS4B, ISOC2, PARP16, AFG2A, SSRP1, PSMA3, MCTS1, RAN, CD1C, MRRF, NANP, PCNA, NGDN, RFT1, SEPHS1, NDUFV3, DHX37, ACYP2, XRCC4, CENPQ, GPNMB, PNPLA8, PDK1, VDAC1, NFATC3, MYO19, PNO1, FKBP1A, APRT, EZH1, NME7, MACROD1, CEP152, CLPB, ISY1, CEBPZ, RPS6KC1, C6orf136, PHF11, ANAPC1, MXD3, TUBB2A, NUDT16, FBXO46, THAP4, FBXO22, ZNF511, SAAL1, KEAP1, NDUFB6, MCM2, SLC25A26, TMEM126A, RBM15B, SNRPD2, GIT2, ITM2C, PLXNA4, COL18A1, MED28, TNFAIP3, RPS2, SUPT16H, MPZL1, ALDH1A1, MTHFD1, LSM14A, PDE4DIP, C19orf53, NXT1, DIXDC1, NSMCE1, SMYD5, CYB5R1, PRDX4, SNRPD3, NUP50, POLD1, IDE, MRPL45, PRUNE2, RNASE6, LSM5, CPSF2, DOLPP1, RAB33A, VPS50, TMPO, STAMBP, OAT, PXN, GTPBP3, DTYMK, GTF2H5, RDH14, H1-3, RBMX2, HNRNPAB, LMAN1, IGFBP7, LDAH, SPR, RPS15A, ALKBH7, INCENP, KMT5C, MPEG1, ARHGAP30, G3BP2, MRPL34, TICAM1, PPAT, MRPL14, FBL, PGAM5, PFAS, FIBP, ABCC3, YWHAG, NUTF2, TIMM44, ZFP64, ST3GAL1, CTBS, GAMT, TMSB4X, CDKN2AIP, MRPL13, LIN54, GIMAP2, CKAP5, KIF20B, BLM, MRPL42, UCKL1, TMCO1, SLC35A1, UTP15, POLR1D, HECTD3, GOLGA1, FOXP1, NSD2, CS, AK5, IMPDH1, CDK2, RUVBL1, IFNGR1, MYDGF, MELK, SLC20A1, RPP40, GNPTAB, ACAA2, AKR1C3, NPEPPS, SBDS, CCNL2, CCNB1, CDKN3, HNRNPH1, SNRPB2, STOML2, ZNF8, EEIG2, USP48, GSTZ1, GPR171, PDCD2L, CPNE2, DDX19B, CISD2, TIMM8A, FIP1L1, OSBPL9, IPO11, UTP3, DPH5, IKZF1, BSPRY, ARHGEF10L, RAB5IF, RANBP1, LDHA, SIRPA, GTF2E2, HSD17B11, ATP13A2, HSD17B10, THOC3, MCM4, PPP3CC, SGO1, PAICS, MRPS12, MCM3, PYCR1, EVI5, INO80C, ACTL6A, LETM1, LEF1, CSTF2, CKB, PRORP, SURF4, SCAP, DEF6, PCMTD1, NT5DC3, CHEK2, RBBP8, BCKDK, WDR54, FOXJ3, LTV1, MRPL3, TXNIP, DAP, POLR2D, PLEKHF2, HINT1, PTPN12, UBL5, DAXX, ITGB3BP, VCL, CSNK2A1, TAX1BP1, CENPI, MRPS9, ARMC6, CBLL1, H2AC21, IREB2, CCDC85B, FBXO42, ASRGL1, TP53I11, DHX9, PPP1R12A, SLC4A7, H2AX, NBR1, PGGHG, C14orf93, HADH, CSE1L, IAH1, CENPF, PARVB, EMD, PAFAH1B3, KNTC1, BOP1, EIF4G1, ALKBH2, EXOSC3, MS4A6A, TIMM17A, PRDM2, FCHO2, FLVCR1, DOCK8, ALMS1, PRKCD, CA13, ABCC4, CD74, EIF2S3, CSF2RA, YLPM1, EIF5, DCTN5, TNC, NRCAM, MRPS18C, SINHCAF, SPTB, NDC80, FSD1, SMS, ANKRD16, CYBRD1, PRKDC, DCAF1, ADNP2, SET, BIN2, MAP2K4, SLC7A6, PANK3, COPE, ZDHHC17, TIMM17B, RLIG1, THUMPD3, PPP2R5B, NEDD8, USP3, CENPH, CD96, ZBTB24, PSMA7, RTN4IP1, TNRC6B, USP12, UBE2R2, SDAD1, TCP11L1, UQCRFS1, CEP78, NOL6, LSM7, SHMT2, NUDT21, SMARCC1, CLSTN3, DYM, PDHA1, RAD54L, TRMT6, NDUFA11, ENDOG, EFNB1, GIMAP8, ZNF655, RASSF4, IDH3G, HUS1, ITPRIPL1, NCAPG, SYNCRIP, XRCC5, DKC1, SLC25A16, ZNF646, SCPEP1, PRKAR2B, KBTBD8, ATP6V0C, IQGAP3, RFC5, TIMM13, OSTF1, SPRYD3, FTSJ1, H1-10, CUEDC2, PVR, NOTCH2, CYB5R3, ZNF581, SHMT1, FAM234A, ZBTB33, WDR45, CNIH4, MAD2L1, LIMK1, CACYBP, NTRK1, DLGAP5, ELAVL1, WDR91, STIL, CCNA2, SFXN1, SNX14, VARS1, POLR1E, ELP2, RAD54B, NUP155, CTSH, SLC35A4, AUH, MSTO1, SMC1A, PARP1, TTF2, FBXO44, AURKA, GET1, RRM1, SCFD2, CCDC51, RFC2, RPP30, AIF1, ABCB7, SHCBP1, LBR, HNRNPUL1, KRAS, ACADVL, ZWILCH, RBM8A, SFT2D3, FASTKD4, FASN, HERPUD1, FUNDC1, PLS1, SLC25A5, LYAR, NXT2, MCM6, AIFM1, DDX11, GSN, RERE, UBE2M, ZFYVE28, STAT4, TRAP1, BOLA2, RNF11, VPS28, DYNC1LI2, NSDHL, HCK, CKAP2L, GNAI1, RILP, EP300, ALG3, MIA3, ATP5ME, PPID, DAPP1, PRC1, RAI1, SAP30, GALNT7, CCPG1, TSEN34, ITK, CEP76, MORF4L1, RBM14, TTK, RPS5, NAP1L1, POLD2, TRIM22, AHCY, PIK3R2, TIMM10, COMMD4, CYB5R4, JMJD4, UHRF1, NUP62, SMARCA5, NSMCE4A, HNRNPA3, MRPL52, SCML2, NOLC1, HELLS, MRPL30, FIG4, AP2A2, CSRP2, MRPL54, BRIP1, KIAA0319L, PRMT1, ANLN, KTI12, RPS4X, HIVEP2, SAE1, POLR2I, TMED3, GTPBP1, ASPM, NEMP1, IKZF2, TBC1D9, CDK2AP1, POLR1H, SDF4, DPAGT1, ZEB1, LAGE3, TMEM186, ARHGAP12, RRP15, GNL3, RETREG1, RRP1, WIZ, EIF4EBP1, ENO1, EEF1E1, RARS1, RPL36AL, AOAH, MBD3, C4orf33, NPC2, ZNF622, JAGN1, HACL1, RPP38, KIAA0513, PNKP, ITSN2, VCAM1, CENPP, GSPT1, GABARAPL1, CHST14, QTRT1, NDUFA2, GYS1, SEH1L, PTBP1, KNDC1, AFAP1L2, CLIP2, SPTLC2, INTS7, FOXJ2, ZCCHC17, ELK1, SLC66A3, UBE2T, SLC25A19, CDC7, EXOSC9, TPRG1L, SLBP, TGOLN2, EEF1G, CCDC92, DCUN1D5, CAPRIN1, UXT, ARHGEF11, CCT3, RCCD1, LY6E, AKT1S1, MTHFD1L, WDFY4, FBXO9, VPS26C, PIK3CG, S100PBP, CAB39L, ALDH18A1, RELCH, PEA15, YARS2, DARS2, NDUFA3, DHPS, RAB8B, OPLAH, TMEM33, SGTA, AHDC1, PA2G4, MCOLN2, RPL27A, MRPS11, XPNPEP3, YDJC, SAMM50, RABEPK, TMEM177, ZYG11B, REPS2, WDCP, BIRC2, CLEC4A, ALDOC, ANKIB1, KIF4A, MTCH2, FXR1, CENPN, H1-2, OXA1L, LRBA, PRPSAP1, WDR62, EXOSC4, ALG13, PTRH2, ANAPC10, MRPS18A, KIFC1, TNFAIP2, GEMIN4, PDS5A, PTPRF, BID, NUP35, MTSS1, MRPL51, DPY19L3, AGPAT4, TGFBR2, SCRN1, GSDME, TRAF7, UBA5, ATP6V0A2, TMEM68, CIAO2B, ZFP36, DDX21, ZNF668, CLIP1, INPP5F, PLAGL2, PTRH1, COX6B1, CD48, TMEM161A, GLDC, DUS3L, NDUFA6, RPL34, MAP2K1, LRPPRC, FXN, IRAK1, NDUFA7, MRPL53, METAP1, CCNK, LMNB2, USP4, SLC29A1, IPO7, LEMD3, LYZ, SERINC3, BCL7C, TUT1, RNASEH2C, G3BP1, DNTTIP1, PHB1, ARHGAP15, SNX5, C7, OPA1, OLFML2A, POGLUT2, HIRIP3, RRM2, GABPB1, PSME4, MYO9A, GMDS, BCAR3, PRKCH, CPSF3, NPM3, RPS16, POLR3D, POLR3K, NME1, ERH, GINS3, EEF2K, THTPA, MAZ, NDUFA13, MFSD1, USP15, IDH2, CSF1R, ARMC10, PGLS, NCAPG2, GNG4, FKBP4, VBP1, ETFA, TMLHE, NONO, AKT2, NR3C1, ANKRD12, PJA2, GPX7, PI4K2B, NDUFA1, PIH1D1, UMPS, DHX33, ARHGDIB, DOCK9, EXOSC5, TAF10, PRMT3, HNRNPD, UPP1, VKORC1, VPS4A, QRSL1, ATP2B4, RHOC, SAMD9, POLR2H, PPP5C, NOL8, BIRC3, POP1, TIMM9, HNRNPC, PDE4A, HMMR, NCDN, EHMT2, CTSS, RPP14, ACSM3, CCDC28A, SFXN2, PTPRC, GEMIN8, TRAPPC6A, WDR3, WDR46, PLRG1, PPIL1, SLC25A10, TRUB2, PDCD5, IMPDH2, POLR2F, ZEB2, RAB39B, CBX5, HASPIN, DISC1, PURA, TFAP4, CIRBP, LZTFL1, COLEC11, CARM1, CMC1, NCAPD2, SLC27A2, PID1, KRTCAP2, PSMC4, AIP, MRPL48, VAT1, SLC27A1, DIAPH3, TMED1, ATP1A2, GRSF1, SLC1A5, PRAF2, WEE1, ZNF397, WDR76, RABGGTA, DAD1, HMGB2, TMEM106B, COPS7B, ALDH7A1, NCLN, ATP1B1, FADD, RPL29, NCOA7, CNTNAP1, BIRC5, ARHGDIA, VPS41, EIF4E, SYAP1, TRIAP1, PPA1, TP53RK, NISCH, STMN2, CTPS2, EEF1D, DUS1L, ADSL, TSSC4, ZBTB38, PRIM1, XRCC1, GLRX3, A2M, MPHOSPH6, EIF4A1, MRPL12, AFG2B, JAK2, RTN4, CD8A, DHRSX, LMBRD1, TPI1, HCLS1, TXN, ZBTB4, BOLA3, NOPCHAP1, ABLIM3, DTL, ATIC, ACTR10, DUSP22, MICALL2, MBP, NUDCD1, ENDOD1, ATP11C, EMILIN1, KPNB1, EIF4B, STK17A, TMEM147, MSH6, SSR3, NPM1, PSAT1, CLPP, CHAC2, SMC2, HACD2, EIF3F, HCCS, KHSRP, NUP37, KIF5C, CHID1, H1-5, ULK1, ANP32A, VPS35, FANCG, RNASEH2B, AVEN, ESRRA, SHOC2, WDR13, POMGNT1, TMEM131L, TAF7, EXOSC7, IGSF6, LARP7, DNAJC19, TPPP3, MRPL47, NOB1, TFEB, ATP5IF1, SDHAF3, PRPS1, DYNC1I1, BYSL, GATM, SPOCK2, GSTO1, CEP55, UNG, FBXL3, RBBP7, CD9, ABCE1, RLF, CDC123, RPL22L1, ASS1, ZBTB9, MRPL22, DENR, EIF4G3, EPS15L1, ZNG1B, ZWINT, DAZAP1, UCK2, IMP4, PSMD8, WDR7, NRBP2, HMGA1, FOXK2, RPS28, STX10, PRPF3, ZNRD2, SRPRB, ARMCX3, APOO, THAP11, SARS2, PINX1, CPSF6, RSL1D1, SPC25, MIX23, BUB1B, PTGDS, C8orf33, FUNDC2, NDUFAF8, SLC39A9, AHSA1, LSM6, QPCT, ADAMDEC1, NKAP, REEP5, DNAJC9, RGS18, CLK2, HEATR1, MRPS16, CHCHD4, PASK, ACACA, MRPS21, PPA2, SMYD3, RUVBL2, CNOT10, MEF2C, NFXL1, HDGF, RRP9, MYO1C, OPA3, SNRPD1, MKRN2, EIF5A2, SSBP1, CMBL, CIAO2A, TTC7A, GTF3C2, EBP, CHCHD1, LYST, DNAJB2, MACROH2A1, CLP1, PSMA6, PUM3, NCBP3, SNRPA, CPEB4, SUV39H1, BRI3BP, DSTN, MKI67, TTLL12, TOP2A, TRNT1, FGD3, ELP4, MAP1A, MYO5A, TXNL1, HSPA4, DSN1, SPTY2D1, XPOT, PPT1, UBQLN4, MED6, CENPO, FGL2, SEC22A, FAM110A, WDR37, ENTPD4, ARHGAP11A, MMACHC, PHB2, SPG21, TATDN1, PAG1, WDR77, JMJD6, TACC1, PPP2R2A, CAP1, NCAPD3, CHERP, GTSE1, ERAP1, COQ7, HPCAL4, U2AF2, RECQL4, NCKIPSD, SLC35F2, ARHGAP22, SLC18A2, S100B, LSM1, SNX1, RASSF2, SFXN4, ZBTB40, TOPBP1, CASP9, CENPE, OTUB1, IL18R1, INTS12, LIG1, AGPAT5, POLE, RACK1, TMC8, SPTAN1, CCDC124, ME1, NAT10, NAGK, POLE3, NUDCD2, DPH2, DPYD, INTS6L, SNAP23, COX8A, RTKN, PRKCZ, NANS, TIMM29, LCP1, CCDC59, REEP6, ILF3, SPCS3, PPP1R14B, KDELR1, SSNA1, PRRC1, PCGF6, GSR, MCM5, CALCOCO1, SF3B3, SYNGR3, UPF3B, RPS7, PPFIBP1, NDUFAB1, EPB41L3, TXNL4B, THG1L, CHML, ALDH16A1, TKT, MAP3K20, UFSP2, EIF2B2, SERINC1, CINP, ARID1A, ASF1B, ZNF174, ESCO2, STMN1, SETMAR, TUBB3, FUCA1, C9orf72, POLA1, ATP6V0A1, EIF3M, TAOK3, PCCB, CBR4, VPS25, GSTCD, MTAP, CIP2A, KLHL6, KIFAP3, UBR1, MRPL16, DPP7, TRPV2, SEC61A1, FADS2, SRD5A3, UBR7, NAXE, GPN3, FBXO45, LSG1, NCKAP1, HP1BP3, GOT2, PIGM, TIMM50, VAMP2, LSM4, INPP5D, FARSA, RAP2C, FAM3C, CCT8, NDUFB11, GRWD1, KIFBP, SHTN1, DDX54, GART, DDB1, WDR5, PDK3, STX12, PLEKHO2, STAT3, MACF1, PTTG1, ALKBH8, SH2D4A, KGD4, DNMT1, HSPE1, BAZ1A, RFC4, PPAN, SLC9A9, REEP4, CIAO1, NIP7, MFN2, KIF3A, SGO2, PRMT5, MASTL, TRIR, TALDO1, LIN9, ASPSCR1, VRK1, PKMYT1, ADISSP, GNPNAT1, MRPL58, CDC20, RBMX, BRCA1, EME1, LY75, SPEN, FLII, EXOSC1, PUS7, GFUS, RNF113A, RRP1B, INPP1, AHNAK, BSG, IRF8, PAIP2, GMPS, CCT5

Column: DataSheet_1.xlsx-tab11-List_of_genes_and_corresponding_weights_in_the_logistic_regression_model
Caption: above. Graphic representation was performed with R software. Additional data can be found in **Supplementary Tables 1–3**  Click here for additional data file
Genes (645): LSM2, RPL34, LY6E, EIF4B, CD1C, CSRP2, ARHGEF10L, ADNP2, CAP1, RBMX, LSG1, MRPL45, TBL1X, MASTL, STAMBP, TIMM10, ALKBH2, BIN2, PUS7, ABCC4, RORA, C2CD2L, SLC18A2, TRUB2, GCDH, TPPP3, GLDC, NDUFA7, SAE1, TCP11L1, HSD17B11, METTL1, LSM3, PVR, CISD2, NUDCD2, GSN, PCGF6, THUMPD3, WDR91, DKC1, PPP3CC, HMGB3, MRPL47, TKT, COX8A, SRPRB, KEAP1, PTRH2, HSPA4, POLR1D, ST3GAL1, ADAMDEC1, RFT1, PYCR1, PAICS, HMGCL, LYST, SLC35F2, ANAPC10, PTGDS, OPLAH, MRPS14, EEF2K, RNASEH2C, CHAC2, ACBD6, ASS1, MATN4, COPE, LIN9, RAN, XPNPEP3, FBXO22, TMEM97, DHX37, PRDX2, EFNB1, QTRT1, CCNL2, SAMM50, SPR, PLS1, NPM3, DCXR, RACK1, TIMM8A, DPH2, RBBP7, UBE2R2, CENPP, IPO5, EIF4G3, PGAM5, TUBB2A, ATP5IF1, SPTLC2, PLXNC1, MRPS9, PTPRC, PDS5A, STMN2, METAP1, C8orf33, PDE4A, AIF1, NONO, UTP15, CLEC4A, AVEN, AK5, SNX5, SLC7A6, NXT2, PPAT, FASN, NDUFB6, DDX21, NUDCD1, LCP1, MAP3K20, NIP7, XRCC5, ANKRD16, DHPS, ATP13A2, PRMT2, KTI12, GRSF1, SNRPB2, HDGF, AFAP1L2, TRAPPC6A, AGPAT5, NUDT15, SERINC3, FBL, PRDX4, FUNDC1, PRUNE2, MADD, MRPL3, TRPV2, CDK2AP1, PID1, SINHCAF, ALMS1, TUBGCP4, POLR1E, NUDT1, CBX5, RAD54B, POGLUT2, SCPEP1, SETMAR, MYO1C, IGFBP7, CCDC85B, RPL7A, ABLIM3, PDE4DIP, SF3B3, CMC1, POLR2I, SARS2, GSTCD, EEIG2, ABCC3, ITK, GNG4, POLR2F, HMGA1, PIK3CG, LSM1, POLR3K, CNOT10, MICALL2, SNRPD2, XPOT, UHRF1, DUSP22, BRI3BP, RNF113A, RCCD1, NFXL1, PSAP, SSBP1, GPR183, WDR76, TRAPPC5, PINX1, CENPQ, WDR89, DEF6, FOXJ3, NOB1, VRK1, SAP30, PUM1, HINT1, CD9, PTPRF, WDHD1, CD48, RTN4IP1, GLRX3, HCK, CSE1L, CENPE, CPNE2, ELP2, VPS28, UFSP2, INTS6L, RNF11, FGL2, PPP1R12A, RTRAF, ATP6V0A2, CHCHD4, MCCC2, NUP37, DNAJC19, MTHFD1, MTAP, HNRNPA3, CBR1, WDR43, RBBP8, ILF3, ARHGAP30, ARHGDIB, FXN, CCT8, PURA, NDUFAF2, POLR2H, HERPUD1, RAB39B, TACC1, RPS6KC1, ZWILCH, MCTS1, DCAF1, MRPS18C, CTBS, MBP, SSRP1, MED6, AKR1C3, ZFP36, SPG21, BIRC3, CIP2A, GIMAP8, PRMT1, SIRPA, CEBPZ, PRMT5, FBXO44, BZW2, DUSP4, FBXO9, NDUFA6, THG1L, RBM8A, CLIP2, ME1, COPS7B, ATP11C, LEF1, GNL3, GAMT, VDAC1, SLC16A1, TMLHE, CPEB4, TMED3, PANK3, IGBP1, ABCE1, TP53I11, IRAK1, EIF2S3, CHST14, PRPF3, NPM1, ULK1, LAGE3, DARS2, TICAM1, CCDC51, HP1BP3, TRAP1, MRPL14, EEF1B2, ZNRD2, PHF11, EIF5A2, NTHL1, CHML, PLA2G7, TNFAIP3, SFXN4, SMS, NDUFA2, AHCY, NUP35, ZNF655, SLC25A26, TMEM131L, DYM, TIMM50, CFLAR, TAF7, CA13, GALNT7, TMEM68, KLHL6, CLPP, COX5A, TMEM33, FGD3, SMYD3, NANS, XRCC4, ZBTB24, NAP1L1, RPS15A, TXNL1, CYB5R4, PHC2, POLR3D, SAAL1, PPID, ALDOC, ARHGAP22, CTSS, PSAT1, DPH5, IAH1, BSG, LARP7, TIMM9, NIF3L1, MAP1LC3A, EIF2S1, SLC25A10, AP2A2, TBC1D10C, PRDM2, SLC4A7, POLR1H, CD74, IMP4, CNTNAP1, BAZ1A, KIAA1143, LYRM4, GIT2, CDC20, TP53RK, PLEKHF2, ITPRIPL1, CMBL, MRPS25, RLF, EMILIN1, CDC42EP3, RILP, SLC39A9, POLD2, GOT2, ALG8, A2M, MED28, AOAH, GPT2, DNAJB11, CDK2, GEMIN6, CNIH4, TCF3, HACD2, INPP5F, AFG2B, WDR3, RPL22L1, MAN1A2, TMED1, EEF1G, OSTF1, RRP9, TMEM126A, LY75, SNRPA, MPZL1, PXN, SRD5A3, MEF2C, POLR1G, USP4, RAB33A, TTF2, CLN6, MRPL42, RPE, SELENOP, ASPM, TATDN1, TNC, KIAA0513, HELLS, RPS3A, HOMER2, NRBP2, CENPH, HNRNPC, RGS18, AHDC1, TTLL12, RRP15, POLE3, IKZF1, TOPBP1, APEX1, PFAS, VPS50, HCLS1, VARS1, MCOLN2, POP1, ACTL6A, NOTCH2, SPTY2D1, CBLL1, UCK2, CHCHD3, ABCB7, TLN2, SLC27A2, ALKBH8, THOC3, MIX23, FLVCR1, CSTF1, ATIC, ING2, BYSL, NSMCE4A, ANP32B, ATP2B4, GPR171, QTRT2, BOLA3, GNPDA2, TMSB4X, GNPNAT1, RASSF2, ATP6V0A1, MRPS16, POMGNT1, USP3, HACL1, TOMM22, ALDH7A1, PCCB, WIZ, ATP5ME, ZC3H8, ANAPC1, ELL2, ACADVL, LSM5, CHEK2, INTS7, HSPD1, GON7, ACSM3, GTF2E2, MSH6, IGSF6, PDK1, ANLN, PPA2, RPS7, NME1, MACF1, FADS1, SCFD2, IL18R1, RABEPK, EXOSC5, EEF1E1, COLEC11, C14orf93, ALG1, SDHAF3, SEH1L, MRPL12, FUCA1, RAI1, PRPS1, TRIM22, LRPPRC, EXOSC9, DDX55, HPCAL4, SLC27A1, KNDC1, CPSF3, NLRC5, CALCOCO1, LYAR, EXOSC7, PDCD5, MYO5A, CTSH, TFEB, SQSTM1, NDUFAB1, GMPS, HNRNPUL1, STAT3, MS4A6A, MKRN2, PRKAG2, ERH, SNRPF, CACYBP, VPS36, TMC8, MFN2, GOLGA2, PRKCZ, SHTN1, JAGN1, NSD2, TRMT6, MRPS2, MPEG1, RFC2, MRPL48, RSL1D1, MRPL53, NCKAP1L, RERE, CD8A, PDCD2L, EXOSC3, ALDH1A1, ZFYVE28, IKZF2, NTRK1, KATNB1, NOL8, CSF1R, OSBPL9, SFT2D3, DDX54, NAGK, HIVEP2, PAG1, TMEM59, FAM111B, GMDS, DUS1L, ACAA2, SPC25, DCUN1D5, IRF8, RETREG1, PRIM1, REEP6, SMARCC1, RPS4X, EIF5, APOO, SNAP23, KGD4, MRPL54, RNASE6, COX18, WDFY4, PLXNA4, SNRPD1, UBL5, ZNF581, BID, DOCK8, MRRF, TNFAIP2, MRPL30, RNASEH2B, GPNMB, TMEM147, H1-3, GIMAP2, NUP155, TXN, ALG3, RHOC, NR3C1, PNO1, ALDH18A1, CCDC59, SET, LBR, COQ3, PRKCH, YDJC, ZCCHC17, NUDT21, ARHGEF11, LSM6, PHF6, C4orf33, GSTZ1, CLPB, MRPL34, PRORP, HEATR1, YARS2, CSTF2, ZCCHC7, GATM, INPP1, MRPL33, PPA1, HSPE1, MRPL13, EIF3M, RPP40, MNAT1, WDR12, NUDT16, CD96, LYZ, CTPS2, PPP2R5B, PUM3, SLC1A5, ARMC10, PEA15, POLR2D

Column: DataSheet_1.xlsx-tab15-list_of_the_primers_used_in_this_study
Caption: above. Graphic representation was performed with R software. Additional data can be found in **Supplementary Tables 1–3**  Click here for additional data file
Genes (5): CD274, PVR, CD276, HMGA1, MYCN
